Gene lists read by software from the paper's tables and supplementary files (Rummagene). Names were converted to human gene symbols, whatever the organism studied; row order is not kept.

Genes (9): CCL2, CX3CL1, CXCL1, GAPDH, IL32, IL6, ITGAV, NFKB1, RELA
Column: Data_Sheet_1.DOCX-1-Genes
Caption: participants before the surgery. Data of the donors included in RNA-sequencing are listed in **Supplementary Table 1**  Click here for additional data file

Genes (47): APOL1, BIRC3, CCL2, CFB, CLDN1, CNTNAP1, COL4A4, CPXM2, CX3CL1, CXCL1, CXCL2, CXCL3, CXCL5, CYP7B1, DGKI, DPYSL3, ELOVL2, ICAM1, IL15RA, IL18, IL32, IL34, IL6, JUNB, KIRREL3, LRRC15, MT2A, NFKB2, NFKBIA, NFKBIE, NFKBIZ, NNMT, PDZK1IP1, PLA2G4C, POU2F2, RELB, RFLNA, RGS16, SLC39A14, SLC39A8, SOD2, SORCS2, TNFAIP3, TNFAIP6, TRPA1, TYMP, ZC3H12A
Column: Data_Sheet_1.DOCX-2-SC_Irisin_Upregulated
Caption: participants before the surgery. Data of the donors included in RNA-sequencing are listed in **Supplementary Table 1**  Click here for additional data file

Genes (61): ADCY4, ANKRD1, BIRC3, CCL11, CCL2, CEMIP, CFB, CH25H, CLDN1, CX3CL1, CXCL1, CXCL2, CXCL3, CXCL5, CYP7B1, DRAM1, ELOVL2, FNDC1, HCK, ICAM1, IL32, IL34, IL6, IL7R, ITGB2, JUNB, KCNJ15, KIRREL3, LRRC15, MT1E, MT1F, MT2A, MXRA5, NFKB2, NFKBIA, NFKBIE, NFKBIZ, NNMT, NTNG2, PDZK1IP1, PODNL1, POU2F2, PTX3, RARRES2, RELB, RFLNA, RGS16, SERPINE1, SERPINE2, SH3BP1, SLC12A8, SLC39A14, SLC39A8, SLC7A2, SLCO3A1, SOD2, TNFAIP2, TNFAIP3, TNFAIP6, TRPA1, ZC3H12A
Column: Data_Sheet_1.DOCX-2-DN_Irisin_Upregulated
Caption: participants before the surgery. Data of the donors included in RNA-sequencing are listed in **Supplementary Table 1**  Click here for additional data file

Paper: PMC8542801
